Paper: PMC7036241
Source: Rummagene, which extracts columns of genes from supplementary tables. Genes are given as human symbols even where the study used another organism, and not in the table's order.

Column: 12920_2020_694_MOESM3_ESM.xlsx-neoantigen_hla_cases_mutationwi-Donor_Gene
Caption: nM or weak binders (IC50 over 250 nM and under 500 nM) (Supplementary Table **S3**)  Additional file 3
Genes (1920): ATP1A3 ACTR10 ATF4 ANKRD13A BCL7C ADCY2 ARPIN-AP3S2 ANXA5 ARHGAP5 CACNA1C C9orf78 AXIN1 BIN3 ANKMY2 ALG10B C1orf159 CFAP45 CAPN2 BAZ1A CCDC57 ALDH1L1 ATP1B3 ADNP2 BTF3L4 ADAMTS13 CABYR ATP6V1B1 ATAD5 BLVRB C5 ADD3 ALG11 C8orf82 ARID4A ADAM2 ASCL1 BEST1 CBX4 APMAP CCDC32 CCL8 CCDC85B ANKRD7 ALX4 ARHGAP25 CALML3 CADM4 BANK1 ARHGDIB CAPRIN1 BOC BBOX1 CCDC88C CCDC93 ANGPT4 CCDC3 ARL13A ADCY10 ANLN C7 ALDH9A1 ASMTL ARHGAP10 CFAP184 ADAM7 AMOT CATSPERG AGR2 SDHAF4 B3GNT7 MAPDA ADPRH B4GALNT3 ADAM9 BUB1B AKAP7 FAM241A BEND5 CCKBR CEP15 ACSM1 BMP4 DCPH1 AVPR1B ADAM23 ATP2A1 ALDH1A1 ADAMTS4 BBS4 CFAP58 C8B BLZF1 ARL6IP5 ANKIB1 CIROZ CACNA2D2 BCAS1 ARAF CFAP20 C9orf50 ASH2L ANGEL2 ATP6V0A1 AGFG2 APEX2 CA13 ATP2A3 AGAP4 CATSPER2 ATF3 C12orf60 AP5M1 SPMIP3 ARMH3 ART5 C1QBP CABLES2 ANK1 CFAP157 ABCB10 AMTN AVIL BET1 ODAD1 ANGPTL2 C12orf42 ARHGEF5 APBB2 C4BPA ARHGEF37 CACNA1I ACTMAP AP1M2 CAMK2B INAVA BLVRA ARAP1 CCNO B3GNT2 CCP110 A1CF ARL4A BEND7 ANKRD45 CAMSAP1 ABCC6 ARG1 BMP1 ACSS3 AIF1L C1QL1 ACSM2A CAMSAP2 BTBD17 BEX2 ANKRD46 ACTR5 ABCB7 CIMIP7 ANTXR1 ADAMTS7 APOBEC2 BFAR ANXA9 AKAP4 ANO10 BTNL8 AP5S1 SPATA31H1 ASIC2 ARHGAP12 ATXN10 GLMP BCAS4 CCDC117 C22orf31 BLOC1S5 ARPC4 BBS1 ASTE1 INTS15 AZGP1 FAAP24 ARHGEF2 AK9 BCAR3 ALDH4A1 CFAP68 ADIPOR2 ARMC2 ALPL AHSA1 ANKRD23 BRWD1 WASHC3 ACTL7B ATG2A ARHGAP31 ADARB2 ATP2A2 BCL6B BLNK ARHGEF17 AAR2 AFF1 ASPHD1 ACE CFAP69 CCDC51 ANKH ANXA3 CBLL1 ACTL6B ABTB3 C1QL3 BOLL ADCY4 ACOT4 ARID4B ASH1L CBLN3 ATP5F1A C1QTNF8 BTN3A2 CCDC126 CALML5 APEX1 ANKRD13B ABCA1 AP2A1 AKTIP TERB2 AMT AP1B1 C9orf72 CASKIN1 FSAF1 COXFA4L3 ARMC12 BANF2 ABHD12B ALDH7A1 ARL1 BAZ2A ATP6V0D2 CAPNS1 ASRGL1 BICC1 CALML4 CACYBP APBB1IP ACO2 AGPS ASIC1 ATL2 BRAT1 B3GAT2 BCAT2 ATRIP CCNH C6orf89 BTNL2 C14orf180 FAAP20 CACNG6 ANKS4B C8orf34 ALDH3A1 CARNMT1 CACNA1G ABCC12 AMZ2 SPMIP2 CFAP53 AARS2 RIMOC1 ARF1 ARRB1 CCDC174 ARMC8 CANT1 BDKRB1 ANO5 BCDIN3D ARPC1A ARHGAP19 KDF1 AUTS2 ANAPC5 CALCA CCDC90B CAPZA2 ATP13A1 ATP5MG ARHGEF19 CCDC102B ARHGEF3 AGTPBP1 BBS12 ALDH5A1 ACVR1B ODR4 AKAP19 ANK3 BMP8B ADAM22 AKR1D1 BRINP2 ASPHD2 ARL4D ACTRT1 ATF1 APOM ADSS2 MYG1 BRWD3 TSBP1 APCS BCL2A1 AJM1 ANKRA2 ASB7 APH1A ATM CPLANE1 ALDOB AP1M1 ADRM1 AIF1 ARHGAP28 ANKRD10 ATP8A2 AP3M2 RAB5IF BABAM1 C11orf87 BACH2 B9D1 BTG3 ASB12 CBFA2T3 PGGHG ALDH3B2 ADI1 AOPEP ADAMTS9 C14orf119 CA6 ATP9A ALG9 ARMCX5 ARHGEF16 BACE1 CCDC158 AKAP6 CCDC47 ADCY8 CCL21 ADRB3 ASNSD1 AMBN ATP6V1G3 BCO2 BTBD8 BTBD7 ARHGAP1 ALG6 ARL15 ALAS2 CCNG2 ADH7 CCNT2 ACOX3 ABCB4 ILRUN C8orf58 BTRC DNAI7 ASB4 AXL C11orf68 BICD2 ARC ALDH1A2 ABCC5 CC2D2B DRICH1 ASAP3 CAPN7 AWAT2 BCAM CCR10 ITPRID1 BMF APOBEC3C ERG28 CABS1 BPIFB1 ATXN2L CCR8 AP1S1 BACH1 AMN MRNIP AGT AAMDC APBA1 SPINDOC ACTC1 ATP10A CENATAC C16orf78 ATG2B BCAS2 BEST4 BEX5 AREG ABCC9 APOL5 BRF2 ODAPH ALDH18A1 B3GALT6 ALPK3 ADAM19 ACCS ACTN2 CASP1 ADRA1D BRD8 BRI3BP ASTN2 AMZ1 ARHGEF11 SPMIP10 APOL3 AKR1C2 C1QTNF2 BUD13 CATSPERD ANGPT1 AGA ADAM11 CACNA1F CCNDBP1 BFSP1 ATP5PB C1orf226 CCNI ARPC2 ATXN3L AKAP3 CATSPERB APCDD1L CAGE1 AKAP10 NAXE AZU1 ABCB5 ADAM33 ADAMTSL2 MACIR C2CD2L ARHGAP22 CCDC59 CCHCR1 B4GALNT1 APOBEC4 AMER2 ADM2 AHNAK ASB1 AANAT BDNF BCLAF1 ABCC3 C4BPB ATP6AP1 ASPSCR1 CABP4 CBX2 ADAMTS1 SHLD1 ANAPC11 CCL13 CIMIP2C CATSPER1 CALD1 SEPTIN4 CCAR1 ACE2 BRCA2 ALS2CL C1QL2 BDH2 HIKESHI ABCC1 ZGRF1 ARSK BCAP31 CEP83 ATG14 APOD BNIP5 AGBL2 CADPS2 ALDH8A1 JAML CASP14 CCDC38 CALR3 RMC1 CCDC112 AKAP13 ACSM3 MYDGF TLE5 CACNB1 ODAD2 AAK1 BTBD6 ABCG8 CCDC172 ATP6V1A C5orf15 ART1 CARD6 CAPRIN2 ATF6 CAV3 BABAM2 ACTR1A ANGPTL4 ATG4C BEX1 ADPRS AGAP6 PGCKA1 ATP6V0A4 C12orf56 AIMP2 ATP4B ACTL6A CCL1 AFP APOL6 ACADS C6orf62 AEBP2 ARHGEF9 AKR1B1 AGAP3 CA5B ANKEF1 STPG3 ATP13A2 BSG CCDC85A NOCT ARHGEF4 C10orf67 CAMK2G ARHGEF25 ARMC7 CCR4 BRMS1 APRT ACER1 ATP5MC1 C16orf46 BNIPL CCK ARHGAP21 TIMM29 ANKRD36 ANXA11 ACAP1 CFAP20DC FYB2 CBX6 CCDC70 ADAT2 CALU APP MCUB C2orf80 ATP6V0B ASIC4 ANGPTL6 ATP6V1G1 ABCG5 BTK ASB18 DCANP1 CCDC116 YJU2B ATP8B3 BAP1 CCDC9 ARVCF ADRB1 CASQ1 ADAMDEC1 AASDH VPS50 CCR1 BEGAIN DGLUCY ASXL3 AKR1B10 CAP1 ADAM15 BCL2L10 ARID3B CCDC69 CAV2 CARD8 ACOT2 AMELX ATP5PF ADCYAP1 CAV1 CCM2L AGGF1 CAMKV ALKBH8 ATXN2 ATPAF2 CAPN6 ANKLE2 AK7 BTBD9 CBFA2T2 LRRC74A NCBP3 ANXA10 C20orf144 BRICD5 C5AR2 ADAM17 C11orf24 BCKDHB ECRG4 A2ML1 CCNJ BSN CFAP263 BCL10 AKAP8L ACAA1 ADAD2 CA4 DEPP1 ASB14 CCDC77 AQP8 APOF ABHD10 C2orf68 ARSA CASZ1 CCDC62 ADAMTS17 CCDC28B ADPGK AVPI1 CCDC183 ALLC AXIN2 AMPD1 AMDHD2 ANKK1 ASF1B ASAH1 BYSL C16orf89 BAX ALDH1L2 C3orf62 VXN CCDC102A CCNL2 CAT ATP6V0A2 ABCA7 CC2D1B C1orf105 NOPCHAP1 ASPM ALDH16A1 BAD ALDH1B1 CALCOCO2 ACAN ABTB2 C1orf94 BST1 TRAPPC14 ATL3 APOBEC3B AFF2 CCDC25 CAMKK2 ANKS1A CCDC81 C7orf57 ADCK5 BBOF1 BARHL1 CCNC ATP6V1C2 CCDC88B ANGPTL1 AK8 AKR1E2 ARGFX CIMAP2 ANGEL1 ATP6V1B2 AQR CBX8 ACAP2 CCNJL BAMBI BLK LIAT1 CAPZB BTNL3 ACAD11 ACOT11 AGBL5 CACNA1E ATP1B2 CLBA1 C19orf18 B3GNT8 ABLIM1 ATP8B2 GRK2 ARHGAP33 CASC3 CFAP54 DNAAF9 ANO7 C1orf210 BPIFB3 ACOT6 ATOH8 B4GALNT2 CASP2 ANKRD9 PIERCE1 BRSK2 ATP8A1 ANKRD1 C1QC CCND3 CCDC43 B3GLCT AKAP8 TSLIG2 CANX AHR ALKBH7 C16orf90 ARHGAP24 ADAM21 ADH5 CALHM1 BGN BMP2 CAMSAP3 CHLSN CCDC87 ABHD1 ARSL ARHGAP11A AHCYL1 CCDC125 ABCB8 ASIC3 AGXT2 CBLN4 CFAP119 ASB10 ACVR2B BCR AOC3 ADK CFAP61 ASPDH ABHD15 AMDHD1 BTG1 ACP5 ACVRL1 ALOX12B B4GALT5 AP3M1 AFM CACNA1H BHLHE40 CAPN12 APOL2 BAALC ACTR8 AMHR2 ADAMTS8 ADORA2A ARMC9 CCNI2 ACSS1 APCDD1 BRINP1 ANKRD22 ALPP AMPH ADH4 C4orf17 BTN3A3 ARFGAP1 CATSPER4 AGER BDP1 AIRE ATP2B4 ASB11 C12orf71 AKAP1 BCL2 ATP7A BMP3 B4GALT6 ARL2 ALG2 ABHD6 QTGAL MCEMP1 APH1B ARIH1 BPIFB6 AKNAD1 FAM194C ATP2B2 BAHD1 PCARE CFAP300 ANKRD6 ATP1B4 ADAMTSL3 ARSG CFAP141 ARHGEF12 CCL27 ACRV1 CASKIN2 ATRX C2orf66 ASB5 ATP2B3 BHMT2 ASCC3 BCAN ACOX2 C4orf51 ADCK1 ATP6V1F AICDA ADHFE1 SPEM2 AVP BTN3A1 ARL5B CCDC80 APOA4 ANKFN1 ATAD3C PRR30 CACNB3 C19orf73 KICS2 ADRA1B AGAP1 APOC1 C1orf141 ABRA APBA3 ANKRD30B APLP2 ADCY1 CCDC42 ARL8A ATG13 ATP6V1D C20orf96 CCDC13 BRDT AADACL4 ATP5F1B ATG4A ALPK1 BCCIP CFAP299 CACNG8 C3orf22 ATG101 BEND6 ARL4C CALR ACTR3 ACAP3 ATCAY ANAPC16 ACMSD CAPN13 CARS2 SGF29 CABIN1 LVRN ADH6 ARSI PEX39 C9orf152 AHCY BBS5 CACNG3 C2CD2 ARHGAP15 BMP10 ANKRD16 RUSF1 ANKAR C4orf33 C1orf52 ALX3 CAB39L AKR1B15 C6orf15 BARX1 CAMTA2 CFAP77 ARID3A KYAT1 TIGAR CAMLG C3orf52 ATF5 ABCF1 CACHD1 ADCY3 ANKRD50 BRME1 AGPAT2 ATP11B ANKS6 AQP12B TCIM CALB2 C8orf74 AP1S3 C5orf22 ARHGAP17 ARL11 BRS3 SPX CCDC88A B3GNT9 ARHGEF18 ATP1A2 ATAD3A ARF6 ARL3 ZC3H11D FNDC11 ANO6 FAM241B ABCD2 ARHGEF15 ANKRD11 MAB21L4 ARMC5 C10orf53 ABCA13 BRD7 AS3MT CCDC27 ACOT9 BPIFA2 STKLD1 SPACDR ALKBH1 ADCY9 HOATZ DORIP1 AKAP12 AP3B1 AASDHPPT CALN1 ASGR1 C1GALT1 ATP6V0E1 ANKRD13D GOLM2 CBL ACOXL ASNS BPTF CCDC63 C1orf116 ACOT12 ASB13 HAPSTR1 CCDC78 ATG4B ARRDC4 SPMIP6 C19orf12 CBR3 ACKR2 ANGPT2 APLF CFAP36 AMIGO2 TEX44 CCR2 ARX ACADM AJAP1 ARID1A ARSD SLF1 CFAP410 BEND3 ANPEP AEBP1 C5orf46 ANKRD2 C1QTNF1 AQP10 C11orf65 ABHD13 ACKR3 ARMCX2 AHDC1 ASZ1 CAND2 C7orf33 AARSD1 C4orf46 FOXL2NB BARHL2 ANAPC4 BSND BANP BBS7 CAPN3 ACSS2 CARNS1 BROX CAPZA1 SRARP ADRA1A ADORA1 AKAP9 ATP2C2 ANKRD35 ACTL8 CAND1 ALG14 CARHSP1 BPIFA3 CARD16 BARX2 BCAR1 ANG ADCY5 BTLA ADRA2A C2orf69 BCL9L ABCA4 BMPER ARMC6 CAPN15 AGL ALG8 ADAM30 CCDC22 TEX47 ACER2 ALPK2 C1orf50 MISO1 ATE1 CASR C4B ACAD9 AIDA CALCR SAMTOR POPDC1 DIPK2A ALDH6A1 ABL1 ACTR6 AXDND1 CAPN10 AGTR2 AFAP1L2 ADAMTS16 CASP6 AEN C2CD4A ACAT2 CCDC184 BECN1 CCNB1 C10orf71 ACAA2 ASTN1 SDHAF3 ARHGEF28 ANGPTL5 BMP8A LMTK1 CACNG1 ADH1B AHCTF1 CALB1 CACNG2 CCBE1 ABHD17B ADH1C BRSK1 AMBP BUB1 BCL6 ACP4 APOBEC3G ACTL7A ALKBH2 SOFU1 AKAP14 MAJIN ANKRD30A BBS10 C1orf146 BEX4 CATSPERT ATG12 BID BBX CDIN1 AKR7A3 ARFGEF2 AFAP1 DNAAF8 RSRP1 ARHGEF10L BTNL9 ABHD17A CCDC157 AP2S1 CAMKMT ASB6 ACTA1 BRD9 CALM2 B4GALNT4 BMAL2 ADAMTSL4 AP2A2 ASB17 AKR1C3 ATP12A ACSM6 ANGPTL3 ARHGAP11B CCL25 B3GALNT2 ACY3 AMY1A AFG3L2 ACOT8 CAMKK1 C1orf53 C16orf54 CASP7 ARHGAP4 B3GNT4 ABCE1 ABCA5 BPI ADO CCKAR AQP3 ATG10 CCDC74A ATP1A4 BIRC2 ALK BEND2 ADAMTSL1 ABLIM3 BACE2 BUB3 CCDC40 B3GALT1 MEIOC AMOTL2 ACVR1C BAIAP2 ANKRD33 BCL7B BMI1 AMY2A CCDC186 ATP1A1 CCDC60 BRAP BICDL1 ATF2 AMMECR1 AKR1A1 ANKZF1 ACTRT3 C17orf58 AVPR1A CCDC9B B4GALT7 B3GALT2 C19orf44 APPL2 SPATA46 ACSL4 ARL13B B3GNT3 B4GALT2 ABHD8 CAP2 ADPRHL1 BAG4 C11orf42 APOBR CCDC127 ATP10B BAIAP2L2 CFAP65 CCL11 C18orf54 APOL1 BOD1 STPG4 CCL22 ANKS3 CCDC124 ASCL4 ANTXR2 ABCB6 C6orf47 C3AR1 BFSP2 B9D2 REC114 ADAM8 ARFGAP2 BTN1A1 ARFGAP3 AIFM1 BCL2L13 AAAS C1QTNF7 ATN1 CABP2 AADAT BCOR C5orf24 AUP1 BRIP1 C10orf62 ANKRD18A CACNA1S REDIC1 BMP5 C6orf120 ANXA13 CCL26 C8orf33 AMY2B CACNA2D4 CCL2 ADAM32 CCDC74B C22orf42 CFAP126 AMPD2 AKAP11 C1QTNF9 ADAD1 BTN2A1 ADCY6 BORA CACNA2D1 ACCSL ANP32D ASPG AP4S1 ATRNL1 CA10 CCDC181 ALDH2 ARMCX3 ARR3 DRC7 CCDC7 ASPRV1 BAAT CCNB2 CAMP LTAP1 CALHM2 APOBEC3D ANO4 CAMK4 FIRRM ARID2 C6 ABCB11 ARHGAP20 ABHD2 ALKBH6 CBR4 ABR AGPAT5 AP4M1 AIPL1 C2CD3 ARAP3 BOD1L2 ANKS1B BCL11B ADAP1 BCAT1 AURKC ABCD1 C14orf39 C3 ANGPTL7 ATXN7L1 AQP1 ARHGEF38 C8A BSDC1 ATXN7L2 ANAPC7 CBLB ABCA8 APPL1 ACSM5 ARHGAP27 ANKRD27 AGAP2 ACADL AP4E1 CCDC71 CFAP161 ARHGAP44 CADM1 B4GALT1 AGAP5 TEX55 CABP5 ADAMTS14 CCDC97 AGR3 ARHGEF39 CASP8 ACTRT2 C5AR1 ANKRD55 CBX3 CFAP100 ARHGAP6 CALCOCO1 ABCC10 ACBD3 C17orf75 ARNT2 CCDC28A ACOT1 TEDC1 C11orf16 CATSPER3 ADCK2 ATP13A4 ART4 ADGRB3 CFAP90 ASXL1 KNL1 ABHD4 ARSB CCDC15 CAMK1 ZBED8 ABHD16A ACTN4 ACOT13 ADORA2B KASH5 BPIFA1 AHCYL2 ATP4A C1orf74 BRD4 ACO1 ARF4 ANKRD42 ADAMTSL5 BMS1 BCL2L15 BTG2 APLNR ARF5 ARHGEF26 ARCN1 ALOX15B CCDC89 ABCG1 ARL14 CFAP276 ATR ANXA4 C1QB ALKBH3 AQP11 ARHGAP29 ALDOC ARSH CAPN5 CAB39 ARF3 CATSPERE ADD2 ACP3 CCDC83 ADAMTS5 ANKRD34B BRIX1 PRR35 ADRB2 ALB CACNG4 CCPG1 ATP8B4 AMER3 AGK ACP1 CAPSL ASMT ARHGAP32 ARHGAP39 BHMT BCO1 AHRR TOP6BL JHY CCL19 INTS13 CACTIN CCDC170 ABCF2 AGXT COQ8B ADAT3 ARMS2 BTG4 C3orf18 ATOH1 CCM2 BNC1 BRPF1 ADD1 PPDPFL ARFGEF1 APBB3 B3GNT5 ARHGAP36 ABAT ADORA3 BZW2 C1orf198 BMP15 ARSF BMP7 ARRB2 CCIN BPIFB2 ATAD3B CAMK2D AAMP ARHGDIG BET1L APOC3 ACTN1 CCDC190 C2CD5 ARGLU1 CCDC86 CIMIP1 CCDC146 C9 TMEM268 C1QTNF3 AVL9 ARHGEF6 APAF1 CABP7 ARID5B SPOUT1 BNIP1 CABCOCO1 ABCC11 ADIPOR1 CASP5 C5orf34 ADAM10 AARS1 PRR27 C9orf43 BAIAP2L1 AURKB CAPZA3 MTNAP1 ANAPC1 CCRL2 CCDC136 AMPD3 ATG16L1 AMER1 BARD1 ALG13 C16orf86 ACIN1 ATIC ARHGAP30 AUH ATRN CSTPP1 AQP5 ABCA9 CFAP210 CA7 ANKFY1 ATP6V1E1 ADRA2C ABCD3 ARHGEF1 APIP CAMK2N1 SPATA45 AWAT1 ACTR3B TRMO CBARP AREL1 ARRDC3 BLID ANKRD24 CADM2 BLCAP BCAS3 ACOT7 ABHD12 AQP2 AADACL2 BAG3 AP4B1 QNG1 ANKRD54 ABHD3 CCDC167 ARL9 CCR9 ACSM2B C1orf87 ARMH4 ATP5MGL CCDC6 ALG5 LMNTD2 ALOX12 ACKR4 AGMAT ARRDC5 BIK C8orf76 ACTR1B BDH1 ACVR2A CCL7 ADAM29 ACBD4 BORCS7 BCHE ATMIN ACTBL2 ANO9 RLIG1 BIRC6 ALG3 CAAP1 CCDC150 ANKRD49 ATF6B BCL2L14 APOOL YJU2 C6orf118 AKNA APOO AKIP1 APOB SPRING1 ABLIM2 ABCA6 A4GNT CCR7 CCDC134 ATP11C STUM AIFM2 ASPA ADAM20 CAPS2 CCR6 CCND2 CASQ2 ATF7IP CACNB4 B3GALT4 AADAC AK5 TMEM266 C11orf52 BMP2K AARD CARM1 AR ACAD10 PXYLP1 ATP13A5 ARHGAP18 ART3 CCDC61 CIMIP6 C1GALT1C1 CAPN11 ALPG ALX1 CCNA1 C19orf53 ATP5MJ AIFM3 BEST3 CACNB2 CAPN9 AMMECR1L CCDC68 ANO3 BHLHE22 AQP7 CCDC17 ARHGAP35 ATXN7L3 AMY1B ADAMTS6 BTAF1 ANKRD12 CCDC54 ATAD2 ATP5PO A3GALT2 B3GAT3 ADAMTS2 ABI2 AGPAT3 BMP6 BICD1 ABT1 ASAP2 BRPF3 ACSL5 BCL9 FREY1 CASP10 CCDC137 AK1 CCDC110 AMACR ASB2 CCDC198 BAIAP3 BRMS1L ALDH3A2 ALG12 ALG10 ASIC5 ACSBG2 ALAS1 BTN2A2 API5 ANK2 AVEN BBS2 PHAF1 ATP6V0E2 ABCA10 ASCC1 RHEX CIART ARAP2 CA3 BATF HROB ARMCX1 ATP6V1H ANO8 BBC3 C1RL ANKRD13C AP1G1 BATF2 ABTB1 C20orf141 ATP9B AFMID ADAMTS12 ATP10D BCL2L2 VSIR TEKTL1 ASPH ARL16 AP5B1 CADPS ATL1 AHSP AOX1 ARL6IP6 ANKRD29 ANKRD52 BRCC3 ANKLE1 DEUP1 ABHD16B AGPAT4 ASAH2 ABCA12 AMY1C AOC2 ALG1 CCDC39 AHNAK2 BTBD1 ANXA6 CBLN2 ARL6IP1 CCDC73 CABLES1 APEH AP1S2 BEND4 AK2 NOL4L APOA5 BRCA1 CACNA2D3 BACC1 ALOXE3 ERICH3 ANAPC2 ALOX5AP CFAP95 ABI3 ANKRD53 ACSM4 BAK1 AKR1C1 SPMIP5 C21orf91 AFF4 CARD9 ADH1A AMOTL1 ACSF2 ACTL9 AGMO CCNYL1 BCAP29 BZW1 CCDC92 CCER1 C1QTNF6 ALKBH4 WDCP C17orf67 CA9 CACNA1A CASP4 ABI3BP TEDC2 C4A ABHD11 BMPR1B BAZ1B CAMK2A ANKRD40 C3orf38 ASL AIM2 AGTRAP ARHGAP9 CCDC185 ARFIP2 ADTRP ARSJ AKIRIN2 ACAD8 CCND1 ACHE ABCA2 FLACC1 CCS APOBEC3F ERICH5 ARHGEF10 FAAP100 ATAT1 C14orf93 CC2D1A C6orf58 ATP6V1G2 LDAH ASB8 SAXO5 CAD ALS2 ACR CA11 BOD1L1 ACER3 VMA22 CCDC33 ACSL6 ATOH7 ATP7B CCNY ABL2 BLMH ACADVL ASB16 PLEKHG7 ADPRM BCL3 CABP1 ABCA3 ARMC3 BAZ2B BAG6 AP2M1 ARID3C CCNL1 C1QTNF4 ATP5MF-PTCD1 BPGM C1QTNF9B ARFIP1 ADAM18 ALPI CCDC171 C10orf120 CARD11 AKR7A2 APOH ADAMTS20 CCNT1 GON7 ADNP CACNA1B BMPR2 NEBL AKT2 BKGD ACRBP CBLN1 AGFG1 AFTPH C3orf70 PEAK3 ARPC3 CADM3 BPIFB4 ACTR2 BRD3 C10orf90 ANP32A ANKRD44 ANKRD39 ANXA2 ADAMTS15 ASTL ALDH1A3 ARHGEF35 ATP5F1D ASB9 CA12 CCNK MICOS13 ANO1

Column: 12920_2020_Article_694.nxml--Gene
Caption: we observed that frequent mutations may be likely to generate recurrent mutant peptides (Table **1**)  Top 15 potential shared neoantigens based on TCGA-SKCM cohort. Recurrent mutations observed on TCGA-SKCM cohort. The amino acid (AA) residue changes caused by somatic mutations are highlighted in the (neo) epitopes sequences. The frequency represents the number of samples showing the corresponding mutationRAC1KLHDC7AINMTCDH6ZBED2CRNKL1IL37SERPINB3DNAJC5BMYO7BMORC1SCN7APSG9NUTF2
Genes (14): ZBED2 CDH6 IL37 CRNKL1 RAC1 MORC1 KLHDC7A INMT DNAJC5B MYO7B SCN7A NUTF2 SERPINB3 PSG9
